Paper: PMC13716777 (part 1 of 2)
Gene lists read by software from the paper's tables and supplementary files (Rummagene). Names were converted to human gene symbols, whatever the organism studied; row order is not kept.

Column: Table2.xlsx-Sheet1-gene_id
Genes (2032): ARL16, RALGAPA2, ATG101, PAQR8, AJM1, DCTPP1, QRFP, ASH1L, TARBP2, NSD2, ZBTB40, SLC38A1, LAMTOR4, PHF5A, ZNF8, PTMS, SOCS7, SYT12, SMAD3, ZFAND4, MKX, LRRC58, SPTBN1, DOCK1, ZBTB7A, ATP11C, MTR, TIMM23, KLF13, ZFHX4, TBC1D8, SBF2, PARK7, MBIP, VPS29, ETHE1, CENPE, ZNF592, DIP2C, MNAT1, CA11, HMGCS1, PARP14, SELENOF, ZNF770, RASA1, CREB3, CHAMP1, DYNC1LI2, DAP, BLTP3A, LRRC42, APBB2, ZNF175, KBTBD6, CLDN7, PLA2G4B, AHDC1, CD59, MRPL58, MLST8, RPLP1, RERE, DYNC1H1, QTRT1, SIPA1L1, B3GNT5, CADM1, ARNT2, ZNF234, UHMK1, POU2AF3, PRKDC, GSN, KMT2B, ADA, EIF3M, HILPDA, CAMTA2, SNRPF, ZDHHC1, ATP6V1D, BRD3, SLC35A4, MCM3AP, SATB1, HBEGF, METTL26, GPX1, ATP5MJ, PGGHG, CHCHD1, RGS2, HELZ, TST, TRIM2, SPARC, RIOK3, R3HDM4, EIF3K, ARHGEF2, GDF5, PKD2, COX7A2L, FBXL15, SNRPA1, DMBT1, PSAT1, BSCL2, CD151, NENF, DDIT3, PPRC1, SERPINF1, RPL8, UBE2V2, TBC1D14, EMG1, MRPL57, ENDOG, ANKS1A, CLOCK, UBALD2, SLC50A1, PHF8, ARHGDIB, ARPC3, ATG2B, CARMIL2, TTN, ZNF395, HMG20B, GABARAPL2, NXPE3, DERA, RPL34, BIRC6, PRKAR2A, PPP3CC, PXDN, MIDEAS, PDLIM7, FAHD2A, H3-3B, TMEM80, FOXK1, HIP1, H1-10, EPG5, TMSB4X, CYB561D2, ZNHIT1, NEO1, TIMM17A, MRPL55, METTL3, MDK, KCNAB2, PCNT, COXFA4L3, IPO7, MDN1, RPL7A, RELB, ZSCAN29, ATP13A3, PTP4A3, GCN1, STARD9, PDE3B, PPP1R12B, MYL12B, GABPB2, HEPH, ITPKB, LCOR, ZFYVE28, CCNC, ATP1B3, RPL37, SMG1, FAU, ROMO1, CIAO2A, CTNND1, RNASET2, SPAG4, CBX6, SENP5, OSTC, CEP290, PDCD11, USF1, RASSF4, ZNF532, SNRPE, PSMD8, CHM, ZNF621, SLC35E3, CERS5, DYNC2LI1, SCAND1, BDP1, PDGFB, TNRC6B, TACSTD2, MRPL21, PUM2, UQCRFS1, TCEAL3, TBC1D5, SPAG16, PRCP, NEMP1, CCDC88C, SPC25, XRRA1, RUNX2, EP400, EIF3A, ZNF70, CCNB1IP1, KCTD11, DUSP16, DNASE2, CNBP, SH3RF3, COX5B, RANBP2, ZNF248, CDKN3, MAP4K4, VASH1, MAN2A1, SELENOM, JUND, ERRFI1, SNAPC1, NUDT22, SKI, RALGAPB, WRAP53, HELZ2, FYCO1, AAGAB, NDUFB7, RPL24, RAB5C, SRGAP1, UBAC1, RPL7, SCRN2, PDIA3, UBE2T, PLPP5, POLR2A, PMM1, TENT4B, COPRS, PIP4K2B, GALNT15, RPL37A, NPC2, FST, ACSL5, HK2, CIMAP1D, SLX4, MAP3K8, PDK4, PRPF8, S100A3, BTG3, SPECC1, AP1G1, RBM12B, ECM1, SLF2, SYT11, TMEM160, IFI44, RAVER1, ZNF407, HSD17B10, EXOC7, URB1, PAXBP1, DCXR, THOC7, SERPINH1, UBR1, CLDN4, RBM3, NXT1, GNPDA2, NDUFB6, ZNF142, TPST2, DNAJC13, IFIT2, OBP2A, NEURL1B, SNRPG, NOXA1, PLS3, MRPL11, EMC9, TTPAL, NDUFA6, SETD2, PPWD1, RPL4, MAPT, ARFGEF1, HCFC1, RPL30, CLMP, SSR2, PIEZO1, TIMP1, CBX4, COX6A1, IFI27L1, NDUFAF2, MORF4L1, C18orf54, MYL6, DHX38, PSMB7, MPDU1, MRM3, ASPM, HDAC4, PSAP, MAVS, DOCK5, DIDO1, NPIPA6, SGCE, ALDOC, NOVA1, RPS12, DENND11, CEMIP2, ARL17B, ITGAE, KMT2A, GUK1, CRACDL, TNS3, BTBD7, CRYBG3, CHCHD2, HACD1, KPNA6, GGH, SZT2, MVD, G0S2, SFN, MZT2A, MAGOHB, EMP1, ARF4, RPL12, UQCC2, CDYL2, EYA3, MICAL2, PPA2, KDELR3, OGFRL1, PFKFB4, ATRAID, ATP6V0E1, CCL28, TPI1, RFNG, PIGM, ZC3H4, ANXA3, MED12, RPS14, MKI67, COX5A, MLXIP, RPL35A, TRIM56, SSH1, TMEM131, USP24, XPNPEP3, ZNF646, TLN1, HSPA4L, PIN1, PPM1D, BPNT1, POMK, CFL1, TLCD3A, ZNF81, GTF2H2, NDUFA12, CD99, BUD23, SNRPB2, RFX1, NFIC, CPEB4, VRK1, ENGASE, CELSR2, VAMP8, TTF2, SELENOS, DYNC2H1, TPCN1, TCEAL9, IGFBP3, TECPR2, AGO2, LARS2, S100A16, UBXN7, KDM3A, PDK1, UTP20, SUB1, GPHRA, PFN1, SNX21, RNF5, CDC42BPA, PLAU, YBX3, GLI3, CPD, BCKDK, RPS15A, ZNF24, PLEKHA7, TAF4, CASKIN2, LVRN, ARID1B, HLA-E, TXNDC17, RPS11, NAA20, MAST4, SAMD5, LRP5, PIP5K1C, TANC2, ARHGAP23, RPS6, TFRC, ZNF611, PA2G4, NFAT5, PKIB, FAM91A1, RASSF7, SMDT1, S100A6, TOMM22, SFT2D1, SMYD2, MADD, TRMT112, RAPGEF1, PRRC2C, PPP1R26, PRR13, GIGYF2, ZKSCAN8, DICER1, FXYD5, LDB1, RTRAF, ESM1, ENO1, FRG1, DCTN3, PRR12, RPS24, PSMD13, GTF2I, HOXA13, SMPDL3B, TMSB10, ARAP3, DEGS1, MACROD1, IKBKG, ZNF736, ACP2, CSRP2, SLC25A26, TMEM54, POLR3E, ACAT2, YIPF2, MED1, PRRC2A, VPS37D, ANKRD37, UQCRH, UQCRQ, NIBAN1, SECISBP2L, HSD17B1, STARD4, BLTP1, MIEN1, H6PD, LIX1L, SUMO2, VCAN, LTBP1, POLR2K, SH3BGRL, TALDO1, HLA-A, GAPVD1, UBE2E1, DIPK2A, C6orf89, GINM1, VEGFB, BBX, ZNF32, TP53INP1, CERS6, B3GALT1, PLAAT3, MTFR1, DGCR6L, NRDE2, FTL, FPGS, IQSEC2, DNTTIP2, PTMA, MGST1, MRPL1, ISG15, MYCBP2, SERPINF2, NEK4, TP53BP1, PTRH2, TMEM11, UBE2C, RPS9, RNF167, QTRT2, ATM, HERC4, UBE4A, SLCO3A1, USP32, DTNA, SRXN1, MYDGF, GADD45GIP1, SNRNP200, DST, JADE1, VSTM2L, MANF, KLF6, KLHL28, SLX4IP, GCC2, SMIM30, RPS27A, NOC3L, STRIP2, MRPL17, CREG1, KLRC3, LARP1B, SYNPO, APC, SETD7, C2CD3, RPL15, SEC13, IGSF1, CD46, TLR6, CDK12, FTSJ1, CELSR3, ECI1, COPE, IFT22, HLCS, ABHD14A, DNAJB9, MSMO1, P4HA1, CLPP, COG5, WDR5B, OAZ1, NPIPA7, CALM2, RNF181, NRP1, BNIP1, GEMIN5, FEN1, TFPI2, DNAH1, CHMP5, SRSF5, MLLT1, RPL22L1, SNED1, FAM32A, ADCY7, AGPAT2, SMC1A, ADAMTS1, LTB4R2, DLX4, SRSF6, NFU1, IREB2, EEF1B2, CDC26, KMT2D, CCN1, TMEM219, RPS20, POM121C, MED31, IFT25, AFDN, LRMDA, RPS26, MAP3K5, KRT8, RPLP0, HSD3B7, ZNF689, SS18L1, ZNF436, PHLDA1, MTCL2, C19orf53, MRPS12, SF3B5, COPS9, TAGLN, PIGQ, C8orf58, TPT1, USP40, LOC122539214, SRSF3, ARID1A, JKAMP, TBC1D9, LAMTOR2, FAN1, MFAP3, AKAP11, CENPU, SUMO1, PPIB, PAIP1, PEX5, ESD, LMAN2, USP49, RPL29, UCHL5, TASOR, PLOD2, SEL1L3, CNOT4, CD63, ARHGAP32, HECTD4, SVIL, HGSNAT, RPS3A, AKNA, ANG, TAF2, CBLB, CELSR1, MPI, RAB3D, RNASEL, ANKRD11, NIPA1, EDEM3, BAG3, ZC4H2, SLCO4A1, NAB2, SNTB2, SON, NSD1, PIH1D1, TOR1A, GLUL, PRAG1, NECTIN4, ZNF566, ANKRD52, SAMD4B, TBL1X, TMEM51, SPG11, HS6ST1, NCOA3, RAB9A, THNSL1, MTSS2, DCBLD2, MLLT6, HPRT1, PTPRU, GPD1L, IRAK3, DEGS2, NR2C2, MTHFD2, DNASE1, PHKG2, MED13, HTR7, GBF1, APOL6, VIM, OGDH, RFX3, UBE2S, POMP, RREB1, RAP1GAP2, PRSS3, BAZ1B, MPST, MCRIP2, NOL7, ARLN, AMOTL2, YEATS4, BLVRA, OTUB1, RNF224, ASXL2, PHF12, BNIP3L, PGM1, ATN1, SETD1B, MAFB, RHBDF2, ATP6V0B, DNPH1, DCAF1, ATP6V1E1, MAPK3, ZMYND8, SASH1, KHNYN, PLEC, TNXB, ACTR10, TMEM63A, SOS2, RPS23, VDAC3, QSER1, PUM1, SCD, MPRIP, TMEM14B, CCDC142, MAP1B, CAPG, BCAS2, CPT1A, CPLANE1, ZFYVE9, CENPW, LPP, PPP4C, ARHGAP31, CSF1, PHB2, PCLO, BICRA, CNN3, SNRPB, TGFB1, UBXN6, BAG1, PHPT1, METTL9, TCEA3, TRANK1, SH2B3, CCDC85B, SDC4, MRPL54, NOSIP, SIPA1L3, CDC42EP1, MRPL28, NOL4L, TJP3, MCCC2, ZNF428, TMEM158, ZNF609, PKIG, TNFRSF12A, H3C10, C12orf57, USP34, AFF4, POLR2H, BAZ2B, SCG2, EIPR1, RHNO1, FILIP1L, RPS13, CLASP1, ABCC3, RPS5, ANKRD26, NAT14, CERCAM, IGF2R, RPSA, MED10, FLNB, TRERF1, IRF7, UBR5, S100A13, TMEM223, CYB5R5, SIX4, TNFSF10, MRPS21, AURKB, COPS4, UBP1, RPS8, MRPS6, SNU13, CDH4, MRPS34, SERPINB6, RPS4X, RTL8C, ANAPC11, ARF1, COX7A2, PTPN11, APLN, MYO1D, VKORC1, RAB32, PNRC1, TMEM107, HSPG2, OSBPL3, HNRNPC, MRPL20, RPS16, RALGPS1, PMAIP1, POLR3A, ATXN7L1, JUN, DNAJC8, TMEM140, KDM5C, SLC12A6, SATB2, NBPF1, MYO18A, ELK4, FKBP5, S100A11, RHBDD2, EHHADH, NUMA1, CHD8, POLQ, SPAG7, LGALS3, CARHSP1, ANXA2, PCDH9, C2orf42, ARHGEF11, COL27A1, KIF20B, ASXL1, PHC3, ADAR, MRPL43, PXMP4, BDH1, DDX28, MORC2, RPL21, ARPC1A, RBM25, HSD17B11, CSTB, AHNAK, MTF1, NNAT, PFDN4, SRRM2, EGFR, KDM3B, THBD, TUBB6, POLE2, ENPP3, PCNA, DAD1, NDUFB5, BID, CBFA2T2, ACP1, NEU1, EPS8L2, MAP1LC3C, SWI5, CSRP1, MARCKS, CD81, TEX12, ENPP2, DUSP19, NAV1, ATXN3, RPS29, ITSN2, FZD5, PES1, CCDC88A, BAHCC1, UPP1, GOLGA1, PLK3, TRIM25, NBDY, ACSS1, MRPL51, PIKFYVE, SP1, SH3BP4, DBT, TMEM106C, TRAPPC2L, ITPR3, RMND1, SERPINB1, GPATCH8, VAPA, ZFAND2A, WFDC3, TPD52, FBXO30, CABIN1, BCORL1, ALYREF, CAMK1D, LYRM7, EFNB2, RPL36, TMEM208, FAM120C, IDH2, TMEM134, CTDSP2, INSIG2, ATP5F1E, TRIP11, SNRPD1, PCNX1, PDE4A, ACIN1, TNS2, RPL18A, TTI1, ANK2, APH1A, ST3GAL4, AMMECR1L, BDH2, ZNF512, NDUFAF3, BTAF1, TMED9, SLC9A1, PTPN14, REX1BD, SBNO1, PPP1R14B, ZFYVE26, MGA, BRPF3, PTPN13, DVL3, VCPIP1, EBP, PIAS3, NAA38, UBASH3B, FKBP8, UBN2, UBR2, CDK10, ATP5MK, RAB11B, VSIG10L, GUCY1A1, TUBA1A, GTF2H2C, LY96, HES1, GJA3, PKD1, NCOA5, PDGFRB, WIPF2, PCDHGC3, POM121, ENO2, COL10A1, LONP2, MAPKBP1, AP1M2, BEX3, HSPB1, ATF7IP, PDLIM4, RPL11, DPM1, SEMA4B, IGFBP7, GCAT, PEAK1, RAB34, POP1, INO80, H1-0, PRDX5, EDF1, ATP8B2, ALDOA, MECP2, P3H1, POLR1A, DYRK4, FBXW9, DCHS1, MBNL3, TP53I3, NDUFA1, GAS2L1, CENPV, ZNF814, ARHGEF5, CD9, FOXS1, DROSHA, TRRAP, ITGA2, BIRC7, GLIPR2, BRD4, DYNLT1, DAGLA, HEATR1, ETV1, PCDHAC1, CPS1, RBX1, SLC52A3, PNP, GPX4, MICOS13, FEM1A, PANK3, CCDC6, TBC1D3G, NIN, IRS1, FAM78A, AGO1, COPZ1, CKLF, CRABP2, PMS2, TIPARP, TAOK1, FHOD3, ATOSB, UGGT1, RPL38, MED14, JADE2, TMEM9, DNMBP, RPS18, NREP, TMEM205, NUTF2, HACL2, STAP2, POLR1B, CST3, ENTPD7, AP2S1, SEC11A, FUT3, FKBP10, MAGI1, PXK, ZNF445, CDKN1A, SELENOH, MLF1, SHROOM2, SYNE3, ZHX3, PARP4, PSMG3, SF3B6, SYNJ1, HSF2, REEP3, PPP1R9B, NIPAL2, YAP1, TMEM171, N4BP2L1, DMXL2, GAPDH, QPCTL, ZNF503, RTF2, DGKH, FBXW5, CPLANE2, RPL31, PRKCA, ZCCHC14, FHL3, IFIT1, PDPK1, HERC1, RBFOX2, BLOC1S2, ANAPC1, DOCK3, LOC122526780, NDUFAB1, MCC, MCTP2, CREB3L3, ZNF618, ACADS, ANKRD36C, ZNF460, PFKFB3, RNF213, RPL27, CARF, XRN1, ADCY3, AREL1, DHCR7, C3orf38, IKBIP, MECR, ZNF440, MAGED2, ILF2, PEPD, PLD1, FCGRT, WNT5B, LMLN, LSM7, PTGES2, PHLPP2, CNOT1, NOL3, DYNC2I2, ABHD2, SMC4, ADAMTS17, MPC2, FAM217B, PCBP2, TRAM2, MLH3, RFX5, MKLN1, RDH11, AMIGO2, WDR18, RPL19, SMIM26, NANS, EYS, MEGF8, ACAP2, ARL6IP1, IRGQ, NMT1, TNKS, TRAK2, WWC3, DPM3, ZBTB38, SORL1, NUDT16L1, RFC2, PLAUR, BTRC, ZKSCAN1, RPRD2, LMBRD2, IL32, RHOD, GFPT2, AP5M1, MYO5A, PSMB1, SEC16A, H2AJ, LNPEP, IER2, XKR9, SLC6A8, GRK3, GOLGA4, C1orf53, DRAP1, ATF3, GINS2, UBE3C, SLC25A11, NOG, CLCN3, NELFE, TUFM, MICAL3, SELENOI, YLPM1, SLC7A1, KATNAL1, ADM, RHOC, CLASP2, TMBIM1, FUNDC2, SELENOW, ABTB1, GBE1, DIP2A, CNOT6, TNKS2, CCDC9B, SEC61B, SLC35B4, KCMF1, TMEM256, PMP22, MPHOSPH9, MAD2L2, PSG4, CDC6, NUP214, SNRNP70, TAOK2, NBPF12, B4GAT1, MYB, RPS19, GTF2A2, FRYL, PGP, PPARA, RPL13, LRRK1, PIK3IP1, PDP2, INTS2, SNX27, CIB1, TRIO, ZNF786, MRPL14, SDC1, ELOB, CLEC2D, ABI2, UCKL1, TMEM45A, KDM2A, EFR3A, CCNT1, SVIP, CELF1, TCIRG1, PLA2G15, WNK1, NUAK2, RBM28, CFL2, MRTFB, THOC3, INCENP, STC1, PTS, SPINT2, TEAD1, AURKAIP1, KLF4, MTOR, BNIP3, JPT1, TUG1, ZZEF1, RALA, PHF1, SARAF, PBRM1, MPV17, GSTO2, RPS15, MMP13, HSPA5, ZMYM2, UBAP2L, ANKRD1, AKAP9, SSR4, RPL36AL, ALKBH3, HECTD1, HERC2, SPHK1, DYNLRB1, NBEAL1, ZNF780A, SUCLG1, CLIC3, MRPL23, USP9X, ARFGEF2, UBN1, NPTN, EDRF1, B2M, ZFC3H1, CDK2AP1, BPTF, PIK3R1, ABHD17A, CEP250, UQCRC1, ANKRD50, PLEKHM1, EBPL, AKAP13, TULP4, GSDMD, NEBL, C8orf82, HSCB, CPT1C, RNF126, HLA-F, ZNF607, TIMM17B, KDM6B, CBY1, PYGL, DPP7, SLC7A5, LYRM4, ANAPC10, TBC1D2B, RPLP2, ATP5PB, SLCO1B3, INPP5F, DSEL, ZNF524, CUTA, CALY, SETD5, KLHL11, FEZ2, SEC24C, FBXO46, MTNAP1, CSRNP1, FANCG, ZMIZ1, MINAR1, SPIN3, HIPK2, BICRAL, ATP2A2, TMED3, TOMM40, KAT6B, SLC25A20, BANF1, KMT2C, MARF1, LSM3, HS3ST3B1, CAD, SLC35D1, EVC, VDAC2, SAFB, MAGED4B, TGIF1, SLC24A1, JRK, TNRC6A, WHRN, MMAB, ZBTB4, GSE1, OCIAD2, KANSL3, ZBTB5, FOS, RSRP1, RIMOC1, SLIRP, AARS1, NF1, SNRPD2, PDZD2, CASP2, BOD1L1, IFITM3, SLC26A2, NYNRIN, DCAF7, ARID5A, BAZ2A, MMP11, MRPL16, DNAJC1, RPS3, CAPNS1, BBS10, RPL26L1, GNB2, SMAD5, CBL, ZNF283, SLC7A11, RGP1, STXBP5, JMY, ZNF318, RPL27A, HEXD, SH2D2A, CATSPER1, PDIA5, ACAP3, HMGB2, ADARB1, AKAP1, RPS19BP1, ERG28, DBI, ARHGEF12, SETD1A, NDUFB11, MBD6, BTG1, KATNIP, BHLHE40, NFATC3, RPN1, KLHL29, SMS, VPS13D, NUDT2, LSM4, REST, SMYD3, MECOM, NOMO3, RPS2, MIOS, TCF12, MAFF, EYA1, UBA52, SIVA1, ATP5F1C, CAVIN3, FKBP2, MORF4L2, MITD1, ARSL, STARD10, NDUFS5, HEXIM1, MXI1, MRPS7, ZNF608, GPN3, CLEC2B, SEL1L, HIC1, IER3, HIVEP2, TOP1, DDX39A, RRP1B, SLC20A1, MAGOH, TMEM258, PPA1, FAM222B, DAPK3, SRP14, UHRF1, CMTM1, ISG20, HYAL2, PSMB5, ERGIC3, DHRS7B, SQOR, STX5, SELL, ARHGAP35, FSTL3, PHYHD1, NFYA, FKBP1A, NDUFS8, NEK9, ZBED3, FOSL1, BTNL9, GNG5, PFDN5, CAT, MED13L, CORO7, ARL6IP5, RPL35, ZCRB1, TNRC18, SAT1, ROCK1, ISOC2, CCDC59, PPP1R15A, PIM1, YTHDC2, PRMT1, CNTN5, IRF3, TRIM44, R3HCC1, TSPO, PRELID1, DCLRE1A, ZNF562, MIDN, CLTA, NDRG1, CLEC16A, RPL18, BLTP2, ENY2, TANC1, NDUFS3, ANKRD33B, PDCD5, RPTOR, LAPTM4A, ACVR2B, CIC, CRYBG1, COX7C, DDAH2, OST4, SH3GLB2, TBC1D16, TMEM192, PPIH, RBMS2, EFCAB6, NCBP2AS2, MRNIP, PPP1R2, PLAGL2, JOSD2, ZNF623, ZNF217, KIAA1671, NCOA6, PWWP3A, LDAF1, ATRN, NUFIP2, CREBBP, CEP126, NFIX, LGMN, KRT18, NRBP1, LATS1, CLSPN, HUWE1, PRKACB, MAT2A, BTBD9, SNRNP27, SART3, BRAF, HCFC1R1, UROD, IFI27L2, TMEM14C, ITGA1, PLCB4, LAMTOR5, RAC3, GLRX, PROB1, BICD1, GADD45A, OGT, TJP1, RPAP1, SESN3, BRI3, UBE4B, MYLK, ANXA4, AFF1, EFHD2, SLC2A1, SYNJ2, EDNRA, ZFP30, TP53I13, AMOTL1, RPS28, SRGAP2, ADI1, CDK5R1, SLMAP, STAG1, EIF4G3, MICA, ZBTB34, C1QBP, SDHD, TOR3A, HSPA6, TSHZ1, NCOA2, ARPC4, CHD6, PFKL, SAT2, MYO10, RAN, MSANTD3, ZBTB32, TMX2, BLVRB, PXDC1, ERC1, BOLA3, TAGLN2, XPO4, ZNF235, YIF1B, THSD4, SDC2, EFCAB14, GPRC5A, RPL23, TCEAL1, TMOD2, GPR37, PPFIA1, RPL5, GCC1, AVL9, SLC25A42, LGALS1, LIMD1, STIL, PTPN3, REXO1, TEX2, SAP30, ZBED8, ITSN1, POLD2, TGFBR2, ATXN7L3, TIAM1, AKR1A1, KCNN4, RPL32, SMAD7, MACF1, ZNF708, NTMT1, IGFBP6, TUT4, MFGE8, KANK1, UBC, GOLGA3, DNAH11, TEP1, ZNF324B, ATP6V1G1, TMEM222, EARS2, TRAIP, DHRSX, ZNF236, EFNA1, NUP205, DOT1L, FDFT1, FAM162A, LRP8, CDK13, UTRN, ZNF512B, CRYL1, CDK4, MYO9A, SH2B1, ZNF124, ARRDC3, CLTB, MFHAS1, LYSMD1, IFIT3, RPS7, SLC37A2, AHNAK2, SREBF1, SH3BGRL3, LRRC14, APC2, EIF2AK2, UBR3, TRMT1L, PTGS2, TXN2, EBNA1BP2, DDI2, EIF3CL, CYBA, PGK1, NOP10, HLA-C, GNG11, KLHL12, THEMIS2, WDFY3, GNA15, SCCPDH, NPIPB5, KIF1B, CENPX, ANKFY1, CACYBP, BCL9L, ZKSCAN2, FBXL18, UNC119, PERP, WDCP, TIMM8B, UBR4, SEC61G, INSIG1, QPCT, PTTG1IP, MAF, NPIPA9, PSMD4, NDUFB9, SPEN, ABR, PRSS23, LARP1, S100A10, OTUD4, CXCL8, PTPN21, DENND4C, ABHD12, SELENOK, TRAPPC2B, RPL9, MND1, SNRPC, CDC42BPB, RBM12, H4C15, PPOX, DOCK9, DUT, DUSP6, TNPO1, PLXNA1, EPS8L1, CCN2, KIF18B, PRR14L, ZNF431, IDI1, MGST3, CMC2, FBRSL1, ITM2B, ANXA5, ENC1, TRIP12, PGRMC1, RAB20, EYA4, B3GALT4, ZFHX3, TIE1, NSMCE2, FOSB, AUP1, GLIPR1, IBTK, PHYH, CDC45, CA2, CNIH4, NUTM2A, GSTP1, LMTK2, ZMYM4, MAD2L1, SDHAF2, TAF8, DDX17, ITGAV, C1GALT1C1, FBL, ATP11A, MRPL47, SRCAP, NMRK1, DHX57, MRPL41, FLG, HEATR5B, ARPC5L, TRIM66, ADAMTS12, KAT6A, OASL, ANKRD17, TWNK, SYT1, ROGDI, H1-4, RPL13A, NOTCH2, HES4, CCDC190, FABP5, PTPRG, METRNL, ZNF561, NEDD9, MFAP4, SPSB1, AP1S1, DNTTIP1, ZNF2, STEAP2, EML6, SYNE2, TAF10, AZIN2, HEBP1, MAP3K10, MAST3, TXN, PSMB3, IKZF4, PDPR, TOB2, ZNF507, PGPEP1, ASAP2, SREK1, EXOC8, RPL10, PSMB6, DERL2, ZNF772, PDE2A, HSPA8, SURF4, NUP54, NKTR, ATXN1L, CPVL, PSMB8, PPIE, DLG5, THRA, GNAO1, WNT5A, ATR, ADPRS, ATG2A, MRPS2, ONECUT2, PURB, QNG1, THAP6, DOCK10, RWDD1, RNF111, CKAP5, GTF3C5, COPS2, TCOF1, GIT2, RAMP1, AAK1, AGO3, EEF2K, STK4, LMO3, CBX5, FDPS, PHLDA2, PPP1R9A, NDUFAF8, PPIA, PDZD8, ZFAND2B, COX6B1, KANSL1, REV3L, ZFP64, NDUFS6, PI4KA, RPS25, RORA, NFIA, DNAJC15, RAD50, ARF5, CORO1B, CHD7, PFDN2, TMEM147, NCOR1, LDHA, STMN1, COX4I1, DNAJB5, KCTD1, FLRT2, CKS1B, CLIC1, EGLN3, ACACB, NICOL1, PRMT2IP, TSG101, UQCRB, GON4L, MTLN, NAV2, EMP3, KRT16, CCL3L3, SMARCC2, CIT, IDNK, TASOR2, SLIT2, SOX12, PROSER3, NHS, CYB5R1, MLF2, CEP104, SLC2A3
